Paper: PMC5022960
Source: Rummagene, which extracts columns of genes from supplementary tables. Genes are given as human symbols even where the study used another organism, and not in the table's order.

Column: or-36-04-1852.nxml--Gene_name
Caption: Top rank DEGs which possessed statistical significance are listed in **Table I**  Top rank differentially expressed genes among distinct datasetsGIFATP4BLIPFGKN1ATP4AESRRGPGA3FUT9KCNE2PGCCHIAGKN2AKR1B10CPA2INHBACST1MAGEA3SPP1SULF1
Genes (18): SPP1 CST1 ESRRG GKN1 GKN2 SULF1 ATP4A CHIA PGC INHBA ATP4B LIPF PGA3 CPA2 KCNE2 AKR1B10 FUT9 MAGEA3
